Gene lists read by software from the paper's tables and supplementary files (Rummagene). Names were converted to human gene symbols, whatever the organism studied; row order is not kept.

Genes (87): ANLN, ARHGAP11A, ASF1B, ATAD2, AURKA, AURKB, BIRC5, BRCA2, BUB1, BUB1B, CCNA2, CCNB1, CCNB2, CDC20, CDC45, CDCA2, CDCA5, CDCA8, CDK1, CDT1, CENPA, CENPE, CENPF, CENPH, CENPK, CENPM, CENPW, CEP55, CKAP2, CKAP2L, CLSPN, DBF4, DLGAP5, ECT2, ESCO2, FEN1, FOXM1, H2AC11, HIRIP3, HMMR, KIF11, KIF15, KIF20A, KIF20B, KIF23, KIFC1, LMNB1, LMNB2, LRWD1, MAD2L1, MCM2, MKI67, NCAPG, NCAPG2, NCAPH, NDC80, NEIL3, NUDT1, NUF2, NUSAP1, PBK, PKMYT1, PLK1, PLK4, PRC1, RACGAP1, RAD51, RCC1, RRM2, SHCBP1, SKA1, SMC2, SNRNP25, SPC24, SPC25, SYCE2, TACC3, TK1, TOP2A, TPX2, TRIM59, TRIP13, TYMS, UBE2C, UBE2T, UHRF1, VRK1
Column: 12920_2021_977_MOESM1_ESM.xlsx-Table_S2-Unnamed_1
Caption: We downloaded the scRNA-Seq dataset of cells from 8**1**  Additional file 1. Tables S1–11

Genes (142): ABCB11, ABCC2, ABCC6, ABCG5, ABCG8, ACMSD, ACOT12, ACSM5, ADH4, AFM, AGMAT, AGT, AGXT, AGXT2, AKR1D1, ALDH8A1, ALDOB, ANGPTL3, AOX1, APCS, APOA5, APOB, APOC2, APOC3, APOC4, APOF, APOH, APOM, ASGR1, ASGR2, ASPDH, ASPG, BAAT, BHMT, C4A, C6, C8A, C9, CFHR1, CFHR2, CFI, CPB2, CPN2, CPS1, CREB3L3, CRP, CYP1A2, CYP2E1, CYP8B1, DMGDH, DNAJC22, DPYS, F11, F12, F13B, F7, F9, FETUB, FGA, FGL1, FOXA3, FTCD, G6PC1, GCGR, GCKR, GJB1, GLDC, GLTPD2, GLYAT, GYS2, HABP2, HAMP, HAO1, HGD, HPD, HPN, HRG, HSD17B13, HSD17B6, IDO2, IGFALS, IGFBP1, INHBC, ITIH1, ITIH2, ITIH3, ITIH4, KLKB1, KNG1, LEAP2, LECT2, LIPC, MASP2, MBL2, MIA2, NAGS, NR1H4, NR1I3, ONECUT2, OTC, PAH, PCK1, PKLR, PLA2G12B, PLG, PON1, PROC, PRODH2, PROZ, PZP, RDH16, RTP3, SAA1, SAA2, SAA4, SARDH, SDS, SERPINA11, SERPINA6, SERPINC1, SERPIND1, SERPINF2, SGK2, SLC10A1, SLC17A2, SLC17A3, SLC22A1, SLC27A2, SLC27A5, SLC2A2, SLC30A10, SLC38A3, SPP2, TAT, TDO2, TLCD4, TMPRSS6, TMT1B, TTC36, UGT1A1, UPP2, UROC1
Column: 12920_2021_977_MOESM1_ESM.xlsx-Table_S3-Unnamed_1
Caption: We downloaded the scRNA-Seq dataset of cells from 8**1**  Additional file 1. Tables S1–11

Genes (25): APOLD1, ARL6IP1, C9, CCNB2, CD200R1, CFHR3, CLEC1B, CLRN3, CYP2C9, HAMP, HP, HPD, IGF2, KLRD1, MT1E, MT1F, MT1G, MT1H, MT1M, MT2A, S100A8, SAA1, SAA2, SYT7, TTC36
Column: 12920_2021_977_MOESM1_ESM.xlsx-Table_S5-Unnamed_1
Caption: We downloaded the scRNA-Seq dataset of cells from 8**1**  Additional file 1. Tables S1–11

Genes (894): A1BG, A2M, AAMP, ACAA1, ACAA2, ACADS, ACADVL, ACAT1, ACAT2, ACO1, ACOX2, ACSL1, ACSL3, ACTB, ACTG1, ADH1B, ADH1C, ADH4, ADRM1, AFM, AGPAT2, AGT, AHSG, AKR1A1, AKR1B10, AKR1C1, AKR1C2, AKR1C3, ALDH1A1, ALDH1L1, ALDH3A1, ALDH7A1, ALDOA, ALDOB, ALDOC, ALG3, AMDHD1, AMFR, ANAPC11, ANAPC5, ANG, ANGPTL8, ANXA10, ANXA2, AP2M1, APCS, APEX1, APMAP, APOA1, APOA2, APOA5, APOC2, APOC3, APOE, APOF, APOM, AR, ARHGDIB, ARL4A, ARL4D, ARL6IP1, ARL6IP4, ARPC1A, ARPC1B, ARPC2, ARPC3, ARPC5, ARSL, ASGR2, ASPDH, ASPG, ASPH, ASS1, ATF5, ATP1A1, ATP5F1A, ATP5F1B, ATP5F1C, ATP5F1D, ATP5MC1, ATP5MC3, ATP5MF, ATP5PB, ATP5PD, ATP6AP2, ATP6V0B, ATP6V0E1, ATP6V1F, ATRAID, AUP1, AZGP1, BABAM1, BAX, BCAM, BCAP31, BCHE, BEX3, BHMT2, BID, BNIP3, BOLA3, BORCS7, BRK1, BST2, BTF3, BTG1, BUD23, BUD31, C12orf75, C1R, C1S, C2, C3, C4BPA, C4BPB, C5, C6, C8A, C8B, C8G, C8orf33, C9, CADM1, CAMTA1, CANX, CAPZA2, CAPZB, CAV2, CBR1, CCDC124, CCDC47, CCL15, CCL16, CCL25, CCL3, CCL4, CCL4L2, CCL5, CCND1, CCNG1, CCT2, CCT3, CCT5, CCT6A, CCT7, CCT8, CD14, CD24, CD302, CD63, CD99, CDK4, CDKN1A, CES1, CFB, CFHR2, CFHR3, CFHR4, CFL1, CHCHD10, CHCHD2, CHI3L1, CIAO2A, CIB1, CIDEB, CISD3, CKS1B, CLIC1, CLPTM1, CLTA, CMBL, CMTM8, CNN3, CNPY2, COA3, COL18A1, COMMD4, COMT, COPE, COPRS, COPS5, COPS6, COX6C, COX7A2L, CPD, CPQ, CPS1, CRELD2, CREM, CRLS1, CRP, CSNK2B, CSTB, CTH, CTSA, CTSD, CTSF, CTSH, CTTN, CUTA, CXCL2, CXCR4, CYBA, CYC1, CYCS, CYP17A1, CYP27A1, CYP2A7, CYP2B6, CYP2C8, CYP2C9, CYP2D6, CYP2E1, CYP3A4, CYP3A5, CYP4A11, CYP4A22, CYP4F3, CYP7A1, CYP8B1, CYSTM1, DAD1, DBI, DDAH2, DDIT3, DDOST, DDRGK1, DDX3X, DDX5, DEK, DEPP1, DHCR7, DHRS7, DIO1, DLD, DNAJA1, DNAJB1, DNAJB11, DNAJC8, DNASE1L3, DNPEP, DNPH1, DRAP1, DTYMK, DUSP23, DUT, DYNLL1, DYNLRB1, EBP, ECH1, ECHDC1, ECHDC2, ECI2, EEF1D, EEF1G, EID1, EIF1, EIF2S2, EIF3D, EIF3E, EIF3H, EIF3I, EIF3K, EIF4A2, EIF4EBP1, EIF5A, EIF5AL1, EIF6, ELOC, ELOVL5, EMC2, EMC3, EMC4, EMC7, ENAH, ENO1, ENO3, ENY2, EPHX1, EPHX2, ERG28, ERGIC3, ERH, ERP29, ESRRA, EXOSC4, F10, F9, FAAP20, FABP1, FADS1, FADS2, FAM162A, FAM3C, FAM50A, FASN, FASTK, FBP1, FCN3, FDFT1, FDPS, FGA, FGB, FGF19, FGG, FGGY, FKBP8, FMO5, FTCD, FTH1, FTL, FXYD1, G6PC1, GABARAP, GABARAPL1, GADD45B, GADD45G, GALK1, GAPDH, GCAT, GCDH, GCH1, GDF15, GFUS, GGCT, GGH, GGNBP2, GHR, GLO1, GLS2, GLUL, GLYAT, GLYATL1, GLYCTK, GNMT, GPAA1, GPAM, GPC3, GPRC5C, GPS1, GPT, GPT2, GPX3, GRINA, GRN, GSDMD, GSN, GSTA1, GSTA2, GSTK1, GSTZ1, GTF3A, GTF3C6, GUK1, GUSB, H2AZ1, H3-3B, H4C3, HAAO, HACD3, HACL1, HAL, HAMP, HAO2, HAX1, HES1, HEXA, HEXB, HGFAC, HINT1, HLA-A, HLA-C, HM13, HMGCS1, HMGCS2, HMGN1, HMGN2, HNRNPA2B1, HNRNPA3, HP, HPD, HPGD, HPR, HPX, HSD11B1, HSD17B11, HSD17B7, HSP90AB1, HSP90B1, HSPA9, HSPD1, ID1, IDH1, IDI1, IER3IP1, IFI27, IFITM1, IFITM2, IFITM3, IFT20, IFT25, IGF1, IGF2, IGFBP2, IGFBP4, IGSF8, IL1RAP, ILF2, ITGB1, ITIH2, ITIH4, ITM2B, JAGN1, JCHAIN, JTB, JUN, JUNB, JUND, KDELR1, KHK, KIF22, KLF10, KLF6, KLKB1, KLRB1, KPNB1, KRT10, KRT18, KRT8, KTN1, LACTB2, LAGE3, LAMTOR1, LAMTOR5, LAPTM4B, LCAT, LDHA, LECT2, LGALS1, LGALS4, LMAN2, LMNA, LONP2, LRG1, LRPAP1, LRRC59, LSM10, LSM2, LSM4, LTAP1, LTO1, LY6E, LYPLA1, LYZ, MACROH2A1, MAD2L2, MAGEA3, MANF, MAP3K13, MARCKSL1, MARCO, MASP2, MAT1A, MBL2, MDH1, MDH2, MDK, MEA1, MED10, METTL23, MFSD2A, MID1IP1, MIEN1, MMAB, MPC1, MPC2, MRPL12, MRPL13, MRPL24, MRPS12, MRPS15, MRPS16, MRPS18B, MRPS7, MS4A6A, MSMO1, MSRA, MT-ATP6, MT-ATP8, MT-CO3, MT-ND3, MT-ND4, MT-ND4L, MT-ND5, MT-ND6, MT1A, MT1E, MT1F, MT1G, MT1H, MT1M, MT1X, MT2A, MTCH1, MTDH, MYDGF, NAA10, NAA20, NACA, NAPRT, NARS1, NAT8, NAXE, NBEAL1, NDFIP1, NDRG2, NDUFA10, NDUFA12, NDUFA2, NDUFA6, NDUFB1, NDUFB5, NDUFB8, NDUFB9, NDUFS2, NDUFS6, NEDD8, NELFE, NEU1, NFKBIA, NHERF1, NHERF2, NHP2, NKG7, NME1, NNMT, NOL7, NOP10, NPC2, NPM1, NPW, NQO2, NR0B2, NR1I3, NR3C1, NR4A2, NTHL1, NUCB1, NUPR1, OCIAD2, ORM1, ORM2, ORMDL2, OS9, OSGIN1, P4HB, PA2G4, PABPC1, PAIP2, PANK1, PAPOLA, PARK7, PARP1, PBLD, PC, PCK1, PCYT2, PDCD6, PDHB, PDIA3, PDIA6, PDZK1IP1, PEBP1, PEG10, PEMT, PET100, PFDN2, PFDN6, PGAM1, PGD, PGK1, PGLYRP2, PHB1, PHPT1, PIGT, PKM, PLA2G2A, PLG, PLIN2, PLOD1, PLPP2, PMVK, PNKD, POLD2, POLD4, POLDIP2, POLR2J3, POLR2K, PPFIA1, PPIA, PPIB, PPIC, PPP1CC, PPP1R16A, PPP1R3B, PRDX1, PRELID1, PRG4, PRPSAP1, PRXL2A, PSMA4, PSMA5, PSMA7, PSMB2, PSMB3, PSMB5, PSMC2, PSMC4, PSMC5, PSMD11, PSMD2, PSMD3, PSMD4, PSMD8, PSME2, PTGES3, PTMA, PTMS, PTP4A1, PUF60, PYCARD, RAB13, RAB2A, RAB4A, RAB5C, RAB5IF, RAB7A, RABAC1, RACK1, RAMP1, RAN, RANBP1, RARRES2, RASGEF1B, RBCK1, RBIS, RBM3, RBP5, RCL1, RCN2, RDH11, RDH16, RER1, RGN, RGS1, RGS14, RHBDD2, RHEB, RIDA, RNASE4, RND3, RNF7, RNH1, RPL15, RPL17, RPL18A, RPL19, RPL23, RPL23A, RPL26, RPL27, RPL29, RPL3, RPL30, RPL31, RPL34, RPL36, RPL4, RPL6, RPL7, RPL8, RPLP0, RPLP1, RPN1, RPN2, RPS10, RPS14, RPS15A, RPS18, RPS19BP1, RPS20, RPS25, RPS27L, RPS28, RPS29, RPS4Y1, RPS5, RPS7, RPSA, RRBP1, RTF1, S100A10, S100A13, S100A16, SAA1, SAA2, SAA4, SARAF, SAT1, SCARB1, SCCPDH, SCD, SCPEP1, SCRN2, SDC2, SDCBP, SDF2L1, SDHC, SDS, SEC11C, SELENOM, SELENOP, SELENOS, SELENOW, SERF2, SERPINA11, SERPINA3, SERPIND1, SERPINF1, SERPINF2, SERPING1, SHARPIN, SIGIRR, SIVA1, SKP1, SLC13A5, SLC22A1, SLC22A7, SLC25A3, SLC25A33, SLC25A39, SLC25A47, SLC25A5, SLC25A6, SLC2A2, SLC35B1, SLC38A4, SLC39A1, SLC39A14, SLC39A7, SLC50A1, SLC67A1, SLC7A2, SLPI, SMARCE1, SMIM24, SNAI2, SNF8, SNRPB, SNRPC, SNRPD1, SNRPD2, SNRPE, SNRPG, SOD2, SON, SORL1, SOX4, SPCS1, SPINK1, SPON2, SPP1, SPPL2A, SPRYD4, SQLE, SQSTM1, SRGN, SRP14, SRSF9, SSBP1, SSR1, SSR2, SSR3, STARD10, STEAP1, STMN1, STOM, SUB1, SULT1A1, SUMO2, SUPT4H1, SYNGR2, SYPL1, TAF9, TALDO1, TAT, TATDN1, TAX1BP1, TBCB, TCEA1, TCEAL9, TDO2, TECR, TEX264, TFG, TFPI, THOP1, TIMP1, TINAG, TKT, TM4SF1, TM4SF4, TM4SF5, TM7SF2, TMBIM4, TMCO1, TMED2, TMED9, TMEM106C, TMEM147, TMEM14A, TMEM14B, TMEM14C, TMEM160, TMEM176B, TMEM220, TMEM37, TMEM45A, TMEM50A, TMEM59, TMEM9, TMEM97, TMEM98, TMT1B, TNFSF10, TOMM22, TPD52, TPI1, TPM1, TPR, TPT1, TRAM1, TRAPPC3, TRAPPC6A, TRIB3, TRMT112, TSC22D3, TTC36, TTR, TUBA1B, TUBB, TUBB2A, TXN, TXNL4A, TXNRD1, U2SURP, UBC, UBD, UBE2V2, UGDH, UGT2B10, UGT2B17, UGT2B4, UGT2B7, UQCC2, UQCR11, UQCRB, UQCRC1, UQCRFS1, UQCRQ, UROC1, VBP1, VDAC1, VDAC2, VDAC3, VMP1, VPS25, VPS28, VPS29, WBP2, WDR45B, XRCC5, XRCC6, YBX1, YIF1B, YIPF3, YWHAB, YWHAQ, ZCRB1, ZFAND5, ZFTRAF1, ZNF428, ZNF706, ZSCAN31
Column: 12920_2021_977_MOESM1_ESM.xlsx-Table_S6-Unnamed_1
Caption: We downloaded the scRNA-Seq dataset of cells from 8**1**  Additional file 1. Tables S1–11

Genes (341): ABI3, ABRACL, ACTN1, ACVRL1, ADA2, ADAP2, ADAR, ADGRG6, ADM, AIG1, AKIRIN2, AKR1B1, ALDH1A1, ALDH2, ALDH9A1, ANKH, ANKRD36C, APH1B, APOL6, ARL14EP, ARL4C, ARRDC3, ASAH1, ATP1B1, ATP6V0E1, AXL, B2M, BASP1, BLOC1S2, BLVRA, BLVRB, C11orf96, C1QA, C1QB, C1QC, C1orf162, C1orf54, C2, C3AR1, C6orf62, CALCOCO2, CALHM6, CAVIN2, CCL3, CCL4, CCL4L2, CCR1, CD163, CD226, CD302, CD38, CD4, CD59, CD5L, CD81, CD84, CDH5, CELF2, CEPT1, CETP, CFD, CFP, CISD2, CITED2, CLEC12A, CLEC1B, CLEC4G, CLIC2, CMC2, CMKLR1, CMTM7, CNDP2, COMT, COQ2, COXFA4, CPVL, CR1, CREBRF, CREG1, CRHBP, CRYL1, CSF1R, CST3, CTSB, CTSC, CTSS, CXCL12, CYBA, CYBB, DAPK1, DDX3X, DLL1, DST, DUSP1, EBI3, EFR3A, EGR1, EGR2, EGR3, EIF1B, EPB41L2, ETNK1, ETV5, EXT1, FABP3, FAM120A, FCER1G, FCGR3A, FCGRT, FCHO2, FCN2, FCN3, FEZ1, FEZ2, FGL2, FILIP1L, FMNL2, FNBP1, FOLR2, FOS, FPR3, FRMD4A, FRMD4B, FTL, FUCA1, FXYD6, FYB1, GADD45B, GCNT1, GIMAP4, GIMAP7, GLRX, GNB4, GNS, GPR137B, GPX1, GTF2A2, HBB, HCLS1, HIPK2, HLA-E, HMOX1, HNMT, HSP90B1, HSPA5, ICAM2, ID1, IER2, IFI27, IFI44L, IFI6, IFIT1, IFIT2, IFIT3, IFT74, IL10, IL10RA, IL18, IL6, IQGAP1, IRF2, ISCU, ISYNA1, ITGAD, ITLN1, ITM2B, JAK1, JDP2, JUN, JUND, KCNAB1, KCTD12, KLF2, KLF4, KLF6, KLRB1, LAG3, LGALS3BP, LGALS8, LGMN, LILRB5, LIPA, LPCAT2, LRRC25, LST1, LY6E, LY86, LY96, LYVE1, M6PR, MAF, MAFB, MARCO, MBD2, MCOLN1, ME1, MERTK, MFSD1, MMD, MPEG1, MRC1, MS4A4A, MS4A6A, MS4A7, MSR1, MT-ATP6, MT-ND3, MT2A, MTSS1, MYC, MYCBP2, MYO9A, NCOA4, NCOA7, NDFIP1, NDST3, NFIA, NFIC, NFKBIZ, NKG7, NPC2, NR1H3, ODAD3, OSBPL11, OSTF1, P2RY13, PDCD4, PDK4, PFKFB3, PHACTR2, PIK3AP1, PLAAT3, PLAC8, PLD3, PLPP3, PRCP, PRDX1, PRKAR1A, PRKCB, PRNP, PRRG4, PYGL, RAB10, RAB32, RAB5IF, RAB8B, RABGAP1L, RBP7, RCSD1, RDX, REEP5, RFK, RGL1, RHOB, RNASET2, RND3, RNF141, RNF149, RPN2, RPS27L, SAMHD1, SCARB2, SCD, SCIMP, SDC3, SELENBP1, SELENOP, SERINC1, SERPINB6, SERPING1, SFT2D2, SGPP1, SH3BP5, SHE, SIGLEC1, SIGLEC11, SLA, SLC16A9, SLC31A2, SLC40A1, SLC66A3, SLC7A7, SLC7A8, SLC8A1, SLC9A9, SLCO2B1, SMPDL3A, SNX10, SNX5, SNX6, SNX9, SPATS2L, SPIC, STAT2, STOM, SUCLG2, SUCNR1, SULT1A1, SUMF2, TBXAS1, TCF4, TCF7L2, TCN2, TGFBR2, TGOLN2, TIMD4, TLE4, TLR2, TLR4, TMBIM4, TMEM123, TMEM156, TMEM37, TMEM59, TMIGD3, TMSB4X, TMT1A, TNF, TNFAIP3, TNFSF10, TPP1, TRIM14, TRIM22, TSC22D3, TSPAN4, TSPYL1, VAMP5, VAMP8, VAPA, VCAM1, VMO1, VOPP1, VSIG4, WDR75, WSB1, WWP1, XAF1, YWHAB, ZFAND5, ZFP36, ZFP36L1
Column: 12920_2021_977_MOESM1_ESM.xlsx-Table_S8-Unnamed_1
Caption: We downloaded the scRNA-Seq dataset of cells from 8**1**  Additional file 1. Tables S1–11

Paper: PMC8130390
